Source: Rummagene, which extracts columns of genes from supplementary tables. Genes are given as human symbols even where the study used another organism, and not in the table's order.

Genes (18): SH3PXD2A, EHD4, ZNF367, ENPEP, SLC25A44, COL4A2, FAM114A1, PSMD13, TERT, COL4A1, MAST4, PITX2, SMG6, C5orf47, PPFIA4, IL16, APOE, APOC1
Column: mmc1.xlsx-S5_FUMA-Nearest_Gene

Genes (16): NBEAL1, ICA1L, KLHL5, AS3MT, TLR6, BMPR2, CARF, CFAP43, SRR, BORCS7, EHD4, FAM114A1, SH3PXD2A, FAM117B, HIC1, PAFAH1B1
Column: mmc1.xlsx-S7_SMR-Probe_ID; mmc1.xlsx-S7_SMR-Gene_Symbol

Genes (43): BMPR2, SERPINF1, AS3MT, LACTB, ICA1L, CDKN2A, CFAP43, NT5C2, PRPF8, NEURL1, TLR6, ARL3, DPH1, CDKN2B, SGSM2, BORCS7, STN1, CALHM2, SMG6, PAFAH1B1, SRR, WDR81, SNX22, FAM117B, PCGF6, FANCL, EHD4, NAXD, CCDC127, SPTBN5, CYP20A1, ZDHHC11, SLK, IFNA6, SH3PXD2A, FAM114A1, MTAP, LIAS, CARF, HIC1, CSNK1G1, NBEAL1, WDR12
Column: mmc1.xlsx-S8_FUSION-Gene_Symbol

Genes (34): PPIB, NEURL1, NOP58, EHD4, RTN4RL1, NBEAL1, CLPTM1L, SGSM2, ABI2, PLA2G4E, TLR6, CYP20A1, HIC1, WDR12, DAPK2, SH3PXD2A, TERT, TLR1, DPH1, TSR1, CARF, SRR, TLR10, SPTBN5, SNX22, COL4A1, SUMO1, TMEM156, FAM114A1, SLC6A18, SMG6, FAM117B, ICA1L, OVCA2
Column: mmc1.xlsx-S9_MBAT-Ensembl_Gene_ID; mmc1.xlsx-S9_MBAT-Gene_Symbol

Genes (76): ANKRD10, ZNF609, IFNA1, SMYD4, SLC43A2, PCLAF, SGSM2, DAPK2, GANC, SMG6, SRR, STARD9, TPM1, RTN4RL1, OR1D2, FAM117B, CSNK1G1, INPP5K, PAFAH1B1, OVCA2, DPH1, RILP, MYO16, CDKN2B, COL4A1, PPIB, CALHM1, VPS39, TERT, METTL16, TRIP13, SERPINF1, TSR1, TLR10, TRARG1, WDR12, PDCD6, ICA1L, HIC1, FAM114A1, SH3PXD2A, OIP5, JMJD7, RPA1, CARF, TLR6, TRIP4, SERPINF2, IFNA8, MYO1C, CA12, SNX1, USP3, YWHAE, RAP1GAP2, SLC6A18, MNT, TLN2, COL17A1, IFNE, OR1D5, IRS2, NEURL1, NBEAL1, EHD4, CLUH, NKD2, RPAP1, CRK, CDAN1, CIAO2A, RPS27L, TTBK2, SNX22, NDUFAF1, SCARF1
Column: mmc1.xlsx-S10_PoPS-Ensembl_Gene_ID; mmc1.xlsx-S10_PoPS-Gene_Symbol

Genes (19): LACTB, PRPF8, CDKN2A, STN1, WDR81, IFNA6, NAXD, SLK, ARL3, LIAS, CALHM2, MTAP, BORCS7, CFAP43, ZDHHC11, NT5C2, FANCL, PCGF6, CCDC127
Column: mmc1.xlsx-S11_InterMatrix-FUSION_Only

Genes (7): CLPTM1L, TLR1, SUMO1, PLA2G4E, ABI2, TMEM156, NOP58
Column: mmc1.xlsx-S11_InterMatrix-mBAT_Only

Genes (47): CIAO2A, CA12, INPP5K, TRIP13, TTBK2, SERPINF2, TRIP4, OR1D5, COL17A1, RPA1, MYO16, TPM1, VPS39, PDCD6, IFNE, MNT, CALHM1, TLN2, CDAN1, ANKRD10, SLC43A2, RAP1GAP2, JMJD7, NDUFAF1, SMYD4, GANC, METTL16, TRARG1, PCLAF, NKD2, OR1D2, RPAP1, STARD9, MYO1C, SCARF1, IFNA1, IRS2, CLUH, CRK, RILP, ZNF609, USP3, RPS27L, YWHAE, SNX1, IFNA8, OIP5
Column: mmc1.xlsx-S11_InterMatrix-PoPS_Only

Genes (9): DAPK2, TERT, TSR1, OVCA2, COL4A1, TLR10, PPIB, SLC6A18, RTN4RL1
Column: mmc1.xlsx-S11_InterMatrix-mBAT_PoPS

Genes (6): WDR12, SNX22, SMG6, NEURL1, SGSM2, DPH1
Column: mmc1.xlsx-S11_InterMatrix-FUSION_mBAT_PoPS

Genes (10): FAM114A1, FAM117B, HIC1, SRR, CARF, ICA1L, NBEAL1, TLR6, SH3PXD2A, EHD4
Column: mmc1.xlsx-S11_InterMatrix-SMR_FUSION_mBAT_PoPS

Paper: PMC13672858
